Paper: PMC12018930
Gene lists read by software from the paper's tables and supplementary files (Rummagene). Names were converted to human gene symbols, whatever the organism studied; row order is not kept.

Column: 41598_2025_98542_MOESM2_ESM.xlsx-table_1-Unnamed_2
Genes (22): DMRTA2, EBF3, FOXG1, FOXM1, GATA5, GPBP1L1, GSX2, HNF4A, NEUROG1, NHLH2, POU4F1, SATB2, SHOX2, SOX10, SPZ1, TP63, ZIM2, ZNF474, ZNF501, ZNF607, ZNF675, ZNF683

Column: 41598_2025_98542_MOESM2_ESM.xlsx-table_1-Unnamed_5
Genes (28): ATF6B, DBP, DMRTA2, GATA4, GLI4, GRHL3, HOXA2, IRX5, KIN, MEIS1, NEUROG3, NFX1, OTP, POU3F1, SETBP1, SNAI3, SOX10, TBPL1, THAP1, TRPS1, XPA, ZNF20, ZNF333, ZNF423, ZNF736, ZNF845, ZNF91, ZSCAN32

Column: 41598_2025_98542_MOESM2_ESM.xlsx-table_2-Unnamed_2
Genes (22): DMRTA2, FOXK2, FOXM1, GATA4, GATA5, GPBP1L1, GSX2, HNF4A, HOXC10, IRX5, MEIS1, NHLH2, PBX3, POU4F1, SHOX2, SPZ1, TP63, XPA, ZNF423, ZNF675, ZNF683, ZNF853

Column: 41598_2025_98542_MOESM2_ESM.xlsx-table_4-Unnamed_2
Genes (30): ATP10B, CRTAC1, CRY2, CTBP2, DGCR2, EFEMP2, EMP3, ERBB3, GABRB3, GAS2L3, GNL1, GRHPR, GRID1, HOXD13, IRX1, ISG20, LCE1C, LUZP2, MRPS16, NRG3, NSG2, OTP, PLAT, PLEK2, RNF180, SLITRK5, TEF, TKTL1, TNR, TXLNB

Column: 41598_2025_98542_MOESM2_ESM.xlsx-table_4-Unnamed_5
Genes (31): ALDH5A1, ARPP21, BICC1, COPZ2, CRTAC1, CRY2, CSTB, GABRB3, GAS2L3, GBF1, GFRA1, GNAL, GNL1, HDAC4, HOXA3, HOXD13, IRX1, KCNJ11, KIF14, LCE1C, LRRTM4, MADD, MOXD1, OTP, SLC1A4, SLC2A10, SLITRK5, SOX10, SSH3, TXLNB, WBP1L

Column: 41598_2025_98542_MOESM2_ESM.xlsx-table_5-TCGA; 41598_2025_98542_MOESM2_ESM.xlsx-table_5-CGGA
Genes (11): CRTAC1, CRY2, GABRB3, GAS2L3, GNL1, HOXD13, IRX1, LCE1C, OTP, SLITRK5, TXLNB
